Source: Rummagene, which extracts columns of genes from supplementary tables. Genes are given as human symbols even where the study used another organism, and not in the table's order.

Genes (5): IL27, IRF6, IL22, IL6, IFNL2
Column: fimmu-14-1108289.nxml--Inflammatory_stimulus
Caption: for IBD pathogenesis and have been extensively investigated using conventional human IEC lines ( **Table 1**)  Effects of inflammatory mediators on barrier properties of human intestinal organoids and conventional IEC linesTNFαIFNγIFNγ + TNFαIFNγ + TNFα + IL-1βIL-6IL-22IL-27IL-28ALPS

Paper: PMC9983034
